Gene lists read by software from the paper's tables and supplementary files (Rummagene). Names were converted to human gene symbols, whatever the organism studied; row order is not kept.

Genes (33): ANKRD50, ATF7IP, B9D2, BACH2, BCL11B, BCL2, BMF, CUX1, CXCR4, DUSP10, EEFSEC, ETS1, EXOC1, FOXO3, HOXD3, IKZF1, IKZF2, IRS2, KCTD1, KLF3, LEF1, MAP3K1, MYB, MYC, PCED1B, RASGRP1, RREB1, RUNX1, SALL3, SOX4, TFRC, TMEM170B, ZMIZ1
Column: mmc12.xlsx-S10-Unnamed_6
Caption: = 0.001, pan-cancer variants; p = 2.98 × 10−6 hematopoietic cancer variants; χ2 test; **Table S10**  Table S10. Enrichment of target genes of regulatory CISs with human cancer-associated variants, related to STAR MethodsThe GWAS catalog containing all variants was downloaded from EMBL-EBI and filtered for variants associated with cancer and hematopoietic malignancies. Variant-associated genes reported by GWAS studies were compared with target genes of regulatory CISs identified. Target genes were retrieved from the ARCIS output (Table S8, column T, target). The number of total genes in the genome was used as a control (19,370; source: Gencode). For enrichment calculation Pearson’s chi-squared test was performed and the p values are reported

Genes (11): BACH2, BCL2, BMF, ETS1, IKZF1, LEF1, MYB, MYC, RREB1, RUNX1, ZMIZ1
Column: mmc12.xlsx-S10-Unnamed_8

Genes (857): AAK1, ABL1, ABLIM1, ABTB2, ACTN1, ACTN4, ACTR3, ADAMTS17, ADCY9, ADD3, ADGRA2, ADIPOR2, ADK, ADRB2, AFF1, AFG2A, AFTPH, AGFG1, AGO2, AGPS, AHCYL2, AHNAK, AKAP11, AKAP13, AKT2, AKT3, ALDH1B1, ALG14, ALG8, ALS2, AMD1, ANAPC1, ANKRD11, ANKRD13A, ANKRD44, ANKRD50, ANP32A, ANP32B, ANP32D, ANP32E, ANTXR1, ANXA2, AP3B1, AP3S1, AQP11, ARAF, ARHGAP12, ARHGEF10L, ARHGEF3, ARHGEF6, ARID1A, ARID2, ARL15, ARPC2, ARPP21, ASAP1, ASAP2, ASAP3, ASCC1, ASH1L, ATF3, ATF7IP, ATL2, ATP10A, ATP13A3, ATP2B1, ATRX, ATXN1, ATXN7L1, AUH, B9D2, BABAM2, BACH1, BACH2, BCAS1, BCL11B, BCL2, BCL2L1, BCL2L11, BCL2L14, BCOR, BEGAIN, BICRA, BICRAL, BID, BKGD, BMF, BRD4, BTBD18, BTBD9, BTG1, BTG2, C1GALT1, C1orf162, C21orf91, CACNA1D, CACNA1S, CAMK2A, CAMK2D, CAMK4, CAPG, CAPRIN1, CAPZA1, CAPZB, CASK, CBL, CBLB, CBX5, CCND3, CCNL2, CCNY, CCR7, CD101, CD2, CD47, CD74, CD80, CD96, CDC20B, CDC42SE2, CDK15, CDK17, CDK19, CDK6, CDKN2A, CDS2, CELF1, CELF2, CELSR1, CENPO, CEP170, CHCHD3, CHD2, CHD7, CHRM3, CLDN10, CLEC16A, CMIP, CNOT2, CNOT6L, CNR2, CORO1C, CREB1, CREBBP, CSDE1, CSNK1G3, CTCF, CTNND2, CUL3, CUX1, CXCR4, CYB5A, CYCS, CYTH1, CYTIP, DACH2, DCAF17, DCLK2, DCUN1D5, DDIT4, DDX3X, DEF6, DEK, DENND4A, DEPTOR, DERL1, DESI1, DGKD, DHX15, DIAPH3, DIDO1, DLL1, DMC1, DNAAF1, DNM3, DNMT3A, DNTT, DOCK10, DOCK8, DPAGT1, DPH5, DUSP10, DUSP4, DYNC1I2, DYRK1A, DZIP1, E2F2, E2F3, EDEM1, EDIL3, EED, EEFSEC, EGLN1, EGLN3, EIF3D, EIF4E, ELAVL1, ELF1, ELF2, ELF4, ELFN2, ELOVL6, EMG1, EML4, ENDOU, EPAS1, EPB41L2, EPC1, EPS15, EPSTI1, ERBIN, ESYT2, ETS1, ETV6, EVL, EXOC1, EXT1, EZH2, F2RL2, FAABTP, FAM107B, FAM117A, FAM168B, FAM178B, FAM193A, FAM53B, FBXL22, FBXO11, FBXO42, FBXO5, FBXW11, FBXW4, FBXW7, FCHSD2, FGD3, FGFR2, FGR, FILIP1L, FKBP5, FLI1, FLT3, FNBP1, FNTA, FOXN3, FOXO1, FOXO3, FOXP1, FRMD4B, FRMD6, FRS2, FTO, FUBP1, FUS, FYB1, FYN, G2E3, G3BP1, GALNT10, GALNT2, GAPVD1, GATA3, GATAD2A, GFI1, GFOD1, GFRA1, GIMAP4, GLCCI1, GLS, GMFB, GNB4, GON7, GPATCH2L, GPATCH8, GPBP1, GPR82, GRAMD2B, GRAP2, GSE1, GSK3B, GSR, GTF2I, HACL2, HDAC4, HDAC7, HDGFL3, HDLBP, HIPK1, HIVEP2, HIVEP3, HJURP, HLA-E, HMBOX1, HMGB2, HNRNPA2B1, HNRNPA3, HNRNPC, HNRNPCL1, HNRNPCL2, HNRNPCL3, HNRNPCL4, HNRNPD, HNRNPF, HNRNPH1, HNRNPLL, HNRNPU, HOXB3, HOXD1, HP1BP3, HPCAL1, HSD11B1, HSD17B11, HSPA4L, HSPA5, HSPA9, ICOS, IFFO2, IGSF8, IKZF1, IKZF2, IKZF3, IL10RB, IL12A, IL15RA, IL17RB, IL21R, IL2RA, IL7R, IL9, INKA1, INO80D, INPP5B, INPP5D, INPP5K, INTS6, IQGAP1, IQGAP2, IRAG2, IRF1, IRF2, IRF2BP2, IRS2, ITGA6, ITGA9, ITGB1, ITM2B, ITPKB, ITPR2, ITPRIP, JAK1, JARID2, JAZF1, JMJD1C, KANSL1L, KCNJ15, KCNMA1, KCTD2, KDM5A, KDM6A, KIF13B, KLF3, KLHL24, KMO, KMT2A, KMT2E, KREMEN1, KSR1, LARP1, LBH, LCK, LCLAT1, LCP1, LCP2, LDLRAD3, LDLRAD4, LEF1, LEFTY1, LEFTY2, LGALS13, LGALS14, LGALS16, LIMS1, LIMS3, LIMS4, LMNB1, LMO4, LNPEP, LPCAT3, LPXN, LRCH1, LRGUK, LRIG1, LRP12, LRP6, LRRC1, LRRC8B, LRRFIP1, LSM14A, LTAP1, LY6E, LYST, MACF1, MACO1, MAD1L1, MAD2L1, MAGOHB, MAML3, MAN1A1, MAN1A2, MAP3K1, MAP3K13, MAP3K14, MAP4K4, MAP7, MAPKAP1, MAPKAPK2, MATR3, MBD2, MBNL1, MBNL2, MCPH1, MCU, MECOM, MED12L, MED13, MED29, MEF2C, MEF2D, MEX3A, MFSD6, MGAT4A, MGAT5, MGST2, MIA2, MICU1, MILR1, MINDY1, MLEC, MLLT3, MPPE1, MRI1, MRPL23, MRPL45, MSH4, MSH5, MSI2, MSL2, MSRA, MTA3, MTDH, MTFR1L, MTIF3, MTSS1, MVB12B, MXI1, MYB, MYC, MYH9, MYLIP, MYMX, MYOZ1, NADSYN1, NAV2, NBEAL1, NCK2, NCOA2, NCOA3, NDC80, NDUFV2, NEDD4, NEDD9, NF1, NFATC1, NFATC3, NFIA, NFKB1, NFYA, NIPBL, NISCH, NLN, NONO, NOTCH1, NPTN, NR3C1, NRF1, NRG4, NRIP1, NRP1, NSD2, NSD3, NSL1, NSMAF, NSMCE2, NT5M, NTRK3, NUCKS1, OR6S1, OSBPL9, OTUB1, OTUD4, OXR1, P2RY10, PABPC1, PAFAH1B1, PAG1, PALM2AKAP2, PALS2, PAN3, PAPOLA, PARD3, PARP11, PAX3, PCED1B, PDE10A, PDE2A, PDE4D, PDE6A, PDE7B, PDIA3, PELI1, PEX12, PHC2, PHF2, PHF6, PHIP, PIAS1, PIAS4, PICALM, PIGX, PIK3CD, PIK3R1, PIK3R5, PIM1, PIP4K2A, PIP5K1A, PITPNC1, PITPNM2, PKIG, PKN2, PLAC8, PLAG1, PLCL1, PLCXD2, PLEKHA2, PLEKHM3, PLXDC2, PNP, POLR3B, POT1, POU2AF1, PPM1B, PPM1H, PPP1CC, PPP1R12A, PPP1R16B, PPP2R3C, PPP2R5A, PPP2R5C, PPP2R5E, PPP3CB, PPP4R3A, PPP6R1, PPP6R3, PRAG1, PRDM11, PRDM2, PREX1, PRIM2, PRKAR2B, PRKCH, PRKCQ, PRMT7, PRPS2, PRRC2B, PSIP1, PSMA3, PSPC1, PSTPIP1, PSTPIP2, PTCH1, PTEN, PTGES3, PTK2B, PTMA, PTP4A1, PTPN1, PTPN14, PTPN22, PTPRC, PTPRK, PUM1, PUM2, QKI, R3HDM2, RAB11FIP4, RABGAP1L, RAD21, RAF1, RAG2, RAI1, RAMP1, RANBP10, RANBP9, RAP1B, RAP1GDS1, RAPGEF2, RAPGEF3, RAPGEF4, RASA2, RASGRP1, RASSF1, RASSF3, RASSF5, RBBP6, RBM47, RBPMS, RCBTB2, RCSD1, RERE, REV3L, RFTN1, RFWD3, RFX8, RGS10, RHOA, RHOBTB2, RHOH, RINL, RIPOR2, RNASE9, RNF115, RNF144A, RORC, RPL11, RPL5, RPS6KA2, RPS6KA3, RREB1, RSBN1L, RSPH3, RSRC2, RUNX1, S1PR1, SALL3, SARAF, SATB1, SAV1, SAXO6, SBF2, SDCCAG8, SEC61G, SELENOF, SELL, SEMA4B, SEMA4D, SEMA6C, SENP6, SEPTIN11, SERBP1, SERINC3, SESN1, SETD1B, SETD2, SETD4, SETD5, SGMS1, SGO1, SH3GLB1, SH3KBP1, SH3PXD2A, SH3RF1, SIAH1, SIK3, SIPA1L1, SLA, SLAMF6, SLC11A2, SLC16A1, SLC16A4, SLC26A2, SLC36A3, SLC38A1, SLC39A10, SLC44A2, SLC6A6, SLC9A6, SLC9A9, SLMAP, SMAD1, SMAD3, SMAD5, SMAGP, SMG1, SMO, SND1, SNRNP200, SNX5, SON, SOX4, SOX6, SP3, SPATA13, SPATS2L, SPIC, SPRED2, SPTBN1, SRCAP, SREBF2, SRFBP1, SRGAP2B, SRGAP2C, SRPK1, SRPK2, SRSF11, SSBP2, ST8SIA1, ST8SIA4, STAG2, STAMBPL1, STARD6, STAT5B, STAU2, STIM1, STK3, STRN3, STT3B, STXBP5, SUFU, SUSD6, SVEP1, SVIL, SYPL1, SYT13, TAB2, TAF3, TAPT1, TBC1D14, TBC1D20, TBC1D22A, TBC1D2B, TBL1XR1, TCF12, TCF20, TCF4, TCF7, TDRD3, TEC, TENM1, TEX26, TFDP1, TFRC, TGFB1, TGFBR2, THBS3, THEMIS, TIGD4, TLK1, TM9SF2, TMED5, TMEM131, TMEM131L, TMEM170B, TMEM229B, TMEM59, TMPO, TNFAIP3, TNFAIP8, TNFRSF19, TNFRSF1B, TNFSF11, TNPO1, TNRC6A, TNRC6B, TNRC6C, TOP1, TOP2B, TOX, TP53I11, TP53INP1, TRA2A, TRAPPC6B, TRAT1, TRIM2, TRIM33, TRIM59, TRIO, TRIP4, TSPAN14, TSPAN5, TTC3, TXN, TXNDC15, TXNRD2, UBA3, UBAC2, UBE2D2, UBE2E1, UBE2H, UBE2K, UBE2R2, UBE4B, UBXN11, UCK2, UPF2, UPF3B, USP15, USP16, USP24, USP3, USP34, USP53, UVRAG, VAMP1, VAV2, VDAC1, VGLL4, VMP1, VPS13D, VSIR, VTCN1, WAC, WASF2, WDR25, WDR33, WDR82, XPO6, XPO7, XYLT1, YTHDF3, YWHAZ, ZBED4, ZBTB2, ZBTB33, ZBTB41, ZDHHC17, ZDHHC19, ZDHHC6, ZEB1, ZFAND3, ZFAND5, ZFHX3, ZFP64, ZFY, ZIC2, ZMIZ1, ZNF148, ZNF217, ZNF280D, ZNF608, ZNF704, ZNF747, ZNF764, ZNG1E, ZNG1F, ZNRF1, ZNRF2, ZNRF3, ZSWIM6
Column: mmc5.xlsx-S3-Unnamed_2
Caption: genes are strongly regulated during T cell development (Gfra1, Nck2, Prim2, Serbp1, Fam169b) (Figure **S3**)  Table S3. Annotated common insertion sites, related to Figure 1List of genes from common insertion sites (CISs) identified by CIMPL (30k size parameter) and target genes from intergenic CISs (5k size parameter). All genes and target genes were annotated regarding their mutational status in cancer. For COSMIC and the Cell 2018 study, cancer entities are annotated

Paper: PMC10025556
